Gene lists read by software from the paper's tables and supplementary files (Rummagene). Names were converted to human gene symbols, whatever the organism studied; row order is not kept.

Genes (9): COBL ABCC1 MACROD2 BLK GPR12 TRIM71 SIPA1L2 PCSK2 LRRC61
Column: 439_2012_1184_MOESM1_ESM.doc-2-Gene
Caption: Supplementary material 1 (DOC 893 kb)

Paper: PMC3470691
